Source: Rummagene, which extracts columns of genes from supplementary tables. Genes are given as human symbols even where the study used another organism, and not in the table's order.

Genes (35): CCL2, CCL22, CCL3, CD40, CD80, CD86, CXCL8, IFNB1, IFNG, IL10, IL11, IL12A, IL12B, IL17A, IL17B, IL17C, IL18, IL1A, IL1B, IL2, IL22, IL23A, IL3, IL33, IL4, IL5, IL6, IL7, IL9, IRF3, ISG15, MYD88, NFKB1, NFKB2, TNF
Column: Table1.XLSX-Sheet2-Transcriptome_analyses_of_selected_genes_among_four_species
Caption: Click here for additional data file

Paper: PMC9852843
